Paper: PMC9205630 (part 4 of 4)
Source: Rummagene, which extracts columns of genes from supplementary tables. Genes are given as human symbols even where the study used another organism, and not in the table's order.

Column: Table_4.xlsx-CD8_TEM2_diff-gene_name
Caption: Click here for additional data file
Genes (570): AAK1, ABRACL, ACTB, ACTG1, AHNAK, AIF1, AKAP13, AKAP9, ALOX5AP, AMD1, ANKRD11, ANKRD12, ANKRD44, ANXA1, AREG, ARF4, ARGLU1, ARHGDIB, ARID4B, ARID5B, ARL4C, ARL6IP5, ARPC1B, ARPC3, ASH1L, ATF7IP, ATG2A, ATM, ATP2B1, ATP5F1B, ATP5F1E, ATP6V0E1, ATP6V1G1, ATRX, B2M, BAZ1A, BAZ2B, BCLAF1, BDP1, BPTF, BRD2, BTF3, BTG1, BTG2, C12orf57, C12orf75, C16orf54, C1orf56, CACYBP, CALM1, CALM2, CALR, CAP1, CAPZA1, CAST, CCDC186, CCL4, CCL4L2, CCL5, CCNI, CCNL1, CD3D, CD3E, CD44, CD48, CD52, CD53, CD69, CD7, CD8A, CD8B, CDC42, CDC42SE1, CDV3, CEBPB, CEBPZ, CEMIP2, CENPC, CFL1, CHD1, CHD9, CHMP1B, CIB1, CIRBP, CIRSR, CITED2, CKS2, CLEC2B, CLEC2D, CMC1, CNBP, COMMD6, CORO1A, COX6A1, COX6C, COX7C, CREM, CRIP1, CSRNP1, CST3, CST7, CTSW, CXCR4, CYCS, DAZAP2, DBI, DDIT4, DDX17, DDX21, DDX24, DDX39B, DDX3X, DDX3Y, DDX46, DDX5, DDX6, DEDD2, DEFA3, DHX36, DNAJB1, DUSP1, DUSP2, DYNC1H1, DYNLL1, EEF1A1, EEF1B2, EEF2, EIF1, EIF1AX, EIF3A, EIF3E, EIF3G, EIF3H, EIF3K, EIF4A1, EIF4A2, EIF4B, EIF5, EIF5A, ELF1, EMP3, EPB41, EPC1, ERP29, ETS1, EVL, FAM107B, FAM133B, FAM177A1, FAU, FCER1G, FNBP1, FNBP4, FOS, FOSB, FTH1, FTL, FUS, FXYD5, FYB1, G0S2, G3BP2, GADD45A, GADD45B, GCC2, GIMAP7, GMFG, GNAS, GNLY, GOLGA4, GOLGB1, GPBP1, GPR183, GSPT1, GSTP1, GTF3A, GUK1, GZMA, GZMB, GZMH, GZMK, H1-10, H1-4, H2AC25, H2AC6, H2AZ1, H2BC11, H3-3A, H3-3B, H4C3, HBA1, HBA2, HBB, HCST, HERPUD1, HEXIM1, HINT1, HLA-A, HLA-B, HLA-C, HLA-DPB1, HLA-DRA, HLA-E, HMGB1, HMGB2, HMGN2, HNRNPA0, HNRNPA1, HNRNPA2B1, HNRNPC, HNRNPD, HNRNPDL, HNRNPH1, HNRNPU, HSP90AA1, HSP90AB1, HSP90B1, HSPA1A, HSPA1B, HSPA6, HSPA8, HSPB1, HSPE1, ID2, IDI1, IDS, IER2, IER3, IER5, IER5L, IFI6, IFITM2, IFITM3, IFNG, IFRD1, IL2RG, IL32, IL7R, INSIG1, INTS6, IQGAP1, IQGAP2, IRF1, ISCA1, ISG15, ITGA4, ITGB1, JAK1, JMJD1C, JMJD6, JPT1, JUN, JUNB, JUND, KIF2A, KLF2, KLF6, KLRB1, KLRG1, KMT2E, KTN1, LAPTM5, LBH, LDHA, LDHB, LGALS1, LITAF, LMNA, LTB, LYAR, LYZ, MACF1, MAFF, MAP1LC3B, MARCKSL1, MBNL1, MBP, MCL1, MIS18BP1, MORF4L1, MT-ATP6, MT-CO1, MT-CO2, MT-CO3, MT-CYB, MT-ND1, MT-ND2, MT-ND3, MT-ND4, MT-ND4L, MT-ND5, MTDH, MTFP1, MYADM, MYBL1, MYL12A, MYL12B, MYL6, MYLIP, MYO1F, MZT2A, MZT2B, N4BP2L2, NACA, NAP1L1, NCOR2, NDUFS5, NFE2L2, NFKBIA, NIN, NIPBL, NKG7, NKTR, NOP53, NPM1, NR4A2, NSD3, NUCKS1, NUCLEOLIN, NUFIP2, OAZ1, OSBPL8, PABPC1, PAK2, PCM1, PCSK7, PDE3B, PDIA3, PF4, PFN1, PHF3, PIK3R1, PLAC8, PMAIP1, PNISR, PNN, PNRC1, POLR1D, POLR1F, PPBP, PPDPF, PPIA, PPIB, PPP1CB, PPP1R10, PPP1R15A, PPP2R5C, PRF1, PRP4K, PRPF40A, PRRC2C, PSAP, PSMA2, PSMB8, PTGER4, PTMA, PTP4A2, PTPRC, PYHIN1, RACK1, RBM25, RBM3, RBM39, RBM8A, RBX1, REL, RESF1, RGCC, RGS1, RGS2, RIPOR2, RNF139, RNF19A, RNF213, RNF7, RNMT, RORA, RPL10, RPL10A, RPL11, RPL12, RPL13, RPL13A, RPL14, RPL15, RPL17, RPL18, RPL18A, RPL19, RPL21, RPL22, RPL23, RPL23A, RPL24, RPL26, RPL27, RPL27A, RPL28, RPL3, RPL30, RPL31, RPL32, RPL34, RPL35, RPL35A, RPL36, RPL36A, RPL36AL, RPL37, RPL37A, RPL38, RPL39, RPL4, RPL41, RPL5, RPL6, RPL7, RPL7A, RPL8, RPL9, RPLP0, RPLP1, RPLP2, RPS10, RPS11, RPS12, RPS13, RPS14, RPS15, RPS15A, RPS16, RPS17, RPS18, RPS19, RPS2, RPS20, RPS21, RPS23, RPS24, RPS25, RPS26, RPS27, RPS27A, RPS28, RPS29, RPS3, RPS4X, RPS4Y1, RPS5, RPS6, RPS7, RPS8, RPS9, RPSA, RSL1D1, RSRC2, RSRP1, RUNX3, S100A10, S100A4, S100A8, S100A9, S1PR4, SAP18, SARAF, SAT1, SBDS, SELENOW, SELL, SEPTIN7, SERBP1, SERP1, SERPINB9, SERTAD1, SF1, SF3B1, SFPQ, SH2D2A, SH3BGRL3, SKIL, SLC25A3, SLC25A5, SLC25A6, SLC38A1, SMARCA5, SMCHD1, SNRPD2, SNU13, SON, SP100, SPCS2, SQSTM1, SRGN, SRRM1, SRRM2, SRSF10, SRSF5, SRSF7, STK17A, STK17B, STK4, STMN1, SUMO2, SYNE1, SYNE2, TAF1D, TAGAP, TAGLN2, TAX1BP1, TCEA1, TCF25, TCF7, TERF2IP, TGFB1, TLE4, TLN1, TMA7, TMBIM6, TMEM123, TMF1, TMSB10, TMSB4X, TNFAIP3, TNFSF14, TNFSF9, TOMM20, TOMM7, TPR, TPT1, TRMT112, TSC22D3, TSPYL2, TTC3, TUBA1A, TUBA4A, TUBB2A, TUBB4B, TUT4, TXNIP, TYROBP, UBA52, UBB, UBC, UBE2D3, UBE2S, UBL5, UFC1, UQCR10, UQCR11, UQCRB, USP36, UTRN, UXT, VIM, VPS13C, WBP11, XCL2, YBX1, YBX3, YME1L1, YPEL5, YTHDC1, YWHAZ, ZC3HAV1, ZEB2, ZFP36, ZFP36L2, ZNF292, ZNF331, ZNF644

Column: Table_4.xlsx-unknown_diff-gene_name
Caption: Click here for additional data file
Genes (1266): A2M, ABHD3, ABRACL, ACAA2, ACBD6, ACKR1, ACP1, ACTB, ADAM15, ADAMTS1, ADGRE5, ADGRL4, ADIRF, ADISSP, ADM5, AHNAK, AIDA, AIF1L, AKAP12, AKAP9, AKNA, AKR7A3, ANAPC11, ANAPC16, ANKHD1, ANKRD11, ANKRD12, ANKRD29, ANKRD36B, ANKRD37, ANP32A, ANXA1, ANXA11, ANXA5, ANXA6, AP2S1, APEX1, APLNR, APOE, APOLD1, APP, APPBP2, AQP1, ARF1, ARF4, ARGLU1, ARHGAP15, ARHGAP29, ARHGDIB, ARHGEF17, ARID5B, ARL4D, ARL5B, ARL6IP4, ARMCX1, ARPC1A, ARPC2, ARPC3, ARPC4, ARPC5, ASAH1, ASAP1, ATF3, ATF4, ATG101, ATG12, ATM, ATP1A1, ATP5F1C, ATP5F1E, ATP5IF1, ATP5MC2, ATP5MC3, ATP5ME, ATP5MF, ATP5MG, ATP5MJ, ATP5MK, ATP5PF, ATP5PO, ATP6AP2, ATP6V0B, ATP6V1G1, AURKAIP1, B2M, B3GNT2, B3GNT7, BABAM1, BAG1, BAG3, BBIP1, BBLN, BCAS2, BCKDK, BCLAF1, BDP1, BEX3, BFAR, BHLHE40, BLOC1S1, BMP4, BRD10, BRI3, BRK1, BRWD1, BTG1, BTG2, BTNL9, C11orf58, C12orf57, C14orf119, C15orf40, C1QTNF9, C1orf162, C1orf54, C2CD4B, C6orf47, C6orf89, CACYBP, CALD1, CALM2, CAMK2N1, CAP1, CAPZA1, CAPZB, CAV1, CAVIN2, CAVIN3, CBR3, CBX5, CCDC102B, CCDC124, CCDC43, CCDC50, CCL21, CCL3, CCL5, CCL8, CCN1, CCN2, CCND2, CCSER2, CCT4, CCT7, CD24, CD247, CD34, CD36, CD37, CD40, CD47, CD52, CD69, CD7, CD74, CD83, CDC37, CDC42, CDC42SE1, CDC42SE2, CDH5, CDIPT, CDK17, CDKN1A, CEBPD, CEBPZ, CELA3A, CFAP20, CFAP298, CFDP1, CFL1, CHCHD2, CHIC2, CHLSN, CHMP3, CHMP4B, CHORDC1, CIC, CILK1, CIRBP, CISD1, CISD2, CISD3, CITED2, CKS2, CLDN5, CLIC1, CLIC3, CLIC4, CLNS1A, CLPS, CLTA, CMAS, CMC1, CMC2, CNKSR3, CNOT7, CNPY2, COA3, COL1A1, COL4A1, COL4A2, COL9A3, COLGALT1, COMMD3, COPS2, COPS6, COPS9, COQ10B, COX20, COX4I1, COX6A1, COX7A1, COX7A2, COX7C, COX8A, COXFA4, CPA1, CPE, CPNE2, CPNE8, CRBN, CRELD2, CREM, CRIM1, CRIP2, CRTAP, CRYBG1, CS, CSDE1, CSNK1D, CSNK1E, CST3, CST7, CSTB, CTNNAL1, CTR9, CTRB2, CTSA, CTSC, CTSD, CTSF, CTSH, CTSL, CTSZ, CWC27, CXCL12, CXCL2, CXCR4, CYB5A, CYBA, CYC1, CYCS, CYP1B1, CYSTM1, CYTIP, CYYR1, CZIB, DAD1, DAP3, DARS1, DAZAP2, DBI, DCTN2, DCXR, DDIT4L, DDOST, DDX17, DDX21, DDX3X, DDX5, DENR, DHRS3, DLK1, DMAC2L, DNAJA1, DNAJA4, DNAJB1, DNAJB4, DNAJB6, DNAJB9, DNAJC19, DNTTIP2, DOT1L, DPM1, DPY30, DRAM1, DSTN, DUSP1, DUT, DYNLL1, EBPL, ECRG4, EDF1, EEF1A1, EEF1B2, EEF2, EFEMP1, EGLN1, EIF1, EIF2AK2, EIF2B2, EIF2S3, EIF3A, EIF3F, EIF3G, EIF3K, EIF3L, EIF3M, EIF4A1, EIF4A2, EIF4E, EIF4G2, EIF5, ELF1, ELK3, ELOB, ELOC, ELOVL5, ELP5, EMCN, EML4, EMP3, ENO1, ENOPH1, EPAS1, EPCAM, ERBIN, ERCC1, ERI3, ERICH1, ERP29, ESAM, ESF1, ETFB, ETFRF1, ETHE1, F8, FABP4, FABP5, FAM107A, FAM133B, FAM162A, FAM204A, FAM229B, FAM32A, FAU, FCGRT, FEM1C, FHL2, FIBP, FILIP1L, FIS1, FKBP3, FKBP7, FKBP8, FLI1, FLOT2, FNBP1, FNBP4, FOS, FOSB, FOXN3, FSTL3, FTH1, FTL, FXYD5, FXYD6, G0S2, GABARAPL1, GABARAPL2, GADD45A, GADD45B, GAPDH, GCA, GFER, GGNBP2, GIMAP1, GIMAP6, GIMAP7, GINM1, GLG1, GLUL, GNA11, GNAI3, GNAQ, GNAS, GNB1, GNB2, GNG11, GNG5, GNLY, GOLM1, GOSR1, GPANK1, GPBP1, GPR65, GPX3, GPX4, GRB10, GRPEL1, GSN, GSPT1, GSTP1, GTF2A2, GTF2H5, GTF3A, GTPBP8, GZMA, GZMB, GZMK, H1-0, H2AZ1, H2AZ2, H2BC9, H3-3A, H3-3B, HADHA, HAPSTR1, HAUS1, HBA1, HBA2, HBB, HBG2, HCST, HDGFL3, HDHD5, HEXB, HEXIM1, HEY1, HIBCH, HIF1A, HIKESHI, HINT2, HLA-A, HLA-B, HLA-C, HLA-DMA, HLA-DPA1, HLA-DPB1, HLA-DRA, HLA-DRB5, HLA-E, HMGB1, HMGN1, HMGN3, HNRNPA1, HNRNPA2B1, HNRNPA3, HNRNPD, HNRNPDL, HNRNPF, HNRNPH1, HNRNPH3, HNRNPUL1, HNRNPUL2, HOPX, HOXB7, HP1BP3, HPF1, HSBP1, HSBP1L1, HSD17B11, HSD17B12, HSP90AA1, HSP90AB1, HSPA1A, HSPA1B, HSPA6, HSPA8, HSPH1, HTRA1, ICAM2, ID1, ID2, ID3, IDH3G, IDI1, IER2, IER3IP1, IER5, IFI16, IFI27, IFI27L2, IFI6, IFIT5, IFITM2, IFITM3, IFNGR1, IFNGR2, IFRD1, IFT20, IFT25, IFT57, IGFBP2, IGFBP3, IGFBP4, IGFBP6, IGFBP7, IK, IKZF1, IL15, IL32, IL3RA, IL6, IL7R, ILF3, IMP3, INAFM1, INPP1, INSIG1, INTS10, INTS6, IQGAP1, IRF1, ISCA1, ISG20, ISOC1, ITGB1, ITM2A, ITM2B, ITPR1, IWS1, JAG2, JAM2, JOSD1, JPT1, JUN, JUNB, JUND, KARS1, KBTBD3, KDM6B, KHDRBS1, KLF12, KLF4, KLF6, KLF9, KLK1, KLRB1, KLRF1, KMT2E, KPNA2, KRT18, KRT8, KXD1, LAMB1, LAMP1, LAMTOR5, LAP3, LAPTM4A, LAS1L, LDB2, LDHB, LEPR, LEPROT, LEPROTL1, LGALS1, LHFPL6, LIMA1, LITAF, LMAN1, LMCD1, LMNA, LMO4, LPAR6, LRMDA, LRP10, LRRFIP1, LSM2, LSM4, LSM5, LTA4H, LUC7L3, LY6E, LY86, LY96, LYPLAL1, LYZ, MAGOH, MAGOHB, MANF, MANSC1, MAP1LC3B, MAP3K1, MAP3K13, MAP3K8, MAT2A, MAX, MBNL1, MCL1, MCRS1, MCUB, MEA1, MED10, MED13, MEF2C, METTL23, METTL26, METTL9, MFGE8, MGP, MGST1, MIB2, MICOS10, MIDN, MMRN2, MOB1A, MOB4, MORF4L1, MORF4L2, MPC2, MPG, MPHOSPH8, MPST, MRPL13, MRPL22, MRPL32, MRPL43, MRPL47, MRPL51, MRPL57, MRPS21, MRPS26, MRPS7, MT-ATP6, MT-CO1, MT-CO2, MT-CO3, MT-CYB, MT-ND1, MT-ND2, MT-ND3, MT-ND5, MT1A, MT1E, MT1G, MT1X, MT2A, MTDH, MTF1, MTHFD2, MTRF1L, MX1, MXRA7, MYADM, MYG1, MYH9, MZT2B, N4BP2L1, N4BP2L2, NAA10, NAA20, NAB1, NACA, NAGK, NAP1L1, NAPA, NASP, NBL1, NCBP2AS2, NCKAP1, NCKAP1L, NCOA7, NCR3, NDFIP1, NDRG1, NDUFA1, NDUFA13, NDUFA5, NDUFA6, NDUFAF3, NDUFAF8, NDUFB1, NDUFB10, NDUFB11, NDUFB2, NDUFB5, NDUFB6, NDUFB7, NDUFB8, NDUFC2, NDUFS4, NDUFS5, NDUFS6, NDUFV2, NENF, NEU1, NFE2L2, NFIA, NFIL3, NFKBIA, NFKBIB, NFU1, NHERF2, NHP2, NINJ1, NKG7, NKTR, NME1, NME3, NMI, NNMT, NOAZFP, NOP10, NOP53, NOSIP, NOTCH3, NPC2, NPDC1, NPM1, NR1D2, NR2F2, NR4A1, NRBF2, NRN1, NSA2, NT5C, NTAN1, NUDC, NUDT3, NUFIP2, NUPR1, NXF1, OASL, OAZ2, OCIAD1, OCIAD2, ODC1, ODF2L, OGFR, OLFM1, OS9, OSER1, OSTC, OXR1, PABPC1, PAIP2, PAPOLA, PARK7, PARP1, PAXX, PCBD1, PCBP1, PCBP2, PCIF1, PCMT1, PDGFRB, PDIA6, PDLIM1, PDLIM2, PDZD8, PEBP1, PET100, PFDN4, PFDN5, PFN1, PGGT1B, PGRMC1, PHB1, PHC1, PHF14, PHIP, PHLDA1, PIGF, PIK3C2A, PIM1, PIN1, PIP4P2, PKM, PLAAT3, PLAAT4, PLAC8, PLAC9, PLEKHA2, PLEKHG1, PLPP3, PLPP5, PLS3, PMAIP1, PMVK, PNN, PNRC1, PNRC2, POLDIP2, POLE3, POLR1D, POLR1F, POLR2F, POLR2H, POLR2K, POLR2L, POSTN, PPA1, PPA2, PPDPF, PPIA, PPIB, PPIC, PPP1R10, PPP1R14B, PPP1R15A, PPP1R2, PPP2R2D, PPP2R5E, PPP3CA, PPP4R1, PPP4R3B, PPP6C, PPP6R1, PRDX1, PRDX2, PRELID3B, PRMT1, PRNP, PROCR, PRPF31, PRPF38B, PRPF40A, PRPSAP1, PRR13, PRRC2A, PRSS1, PRXL2A, PSAP, PSMA2, PSMA4, PSMB3, PSMB8, PSMB9, PSMC5, PSMD12, PSMD4, PSMD6, PSMD7, PSMG2, PSPC1, PTBP3, PTMA, PTMS, PTP4A2, PTP4A3, PTPMT1, PTPN12, PTPN2, PTPRB, PTPRC, PTTG1IP, QTRT2, RAB10, RAB11B, RAB22A, RAB29, RAB2A, RAB34, RAB5IF, RABAC1, RAC1, RACK1, RALA, RALY, RAMP2, RAMP3, RAN, RANBP1, RAP1A, RARRES2, RARS2, RB1CC1, RBBP6, RBBP7, RBIS, RBM25, RBM3, RBM39, RBM5, RBM8A, RBP1, RBP7, RBPJ, RBPMS, RBX1, RCAN1, RCN1, RDX, RECK, REEP5, REL, REXO2, RFLNB, RGL3, RGS16, RGS2, RGS5, RHOA, RHOC, RIN2, RIPK2, RLF, RND1, RNF126, RNF130, RNF181, RNF187, RNF216, RNF5, RNPC3, RNPS1, RPF1, RPL10, RPL10A, RPL11, RPL12, RPL13, RPL13A, RPL14, RPL15, RPL17, RPL18, RPL18A, RPL19, RPL21, RPL22, RPL23, RPL23A, RPL24, RPL26, RPL27, RPL27A, RPL28, RPL29, RPL3, RPL30, RPL31, RPL32, RPL34, RPL35, RPL35A, RPL36, RPL36A, RPL37, RPL37A, RPL38, RPL39, RPL4, RPL41, RPL5, RPL6, RPL7, RPL7A, RPL7L1, RPL8, RPL9, RPLP0, RPLP1, RPLP2, RPN2, RPP30, RPS12, RPS13, RPS14, RPS15, RPS15A, RPS16, RPS17, RPS18, RPS19, RPS2, RPS20, RPS21, RPS23, RPS24, RPS25, RPS26, RPS27, RPS27A, RPS27L, RPS28, RPS29, RPS3, RPS3A, RPS4X, RPS5, RPS6, RPS8, RPS9, RPSA, RRAS, RSBN1L, RSL1D1, RSL24D1, RSRC2, RSRP1, RTF1, RTRAF, RUNX1, RUVBL2, RWDD1, RYBP, S100A11, S100A13, S100A4, S100A9, SAFB2, SAP30, SCAMP3, SCAND1, SDHC, SEC11A, SEC11C, SEC13, SEC61B, SEC61G, SEC62, SEC63, SELENOF, SELENOM, SELENOW, SELL, SEM1, SEPTIN7, SERF2, SERP1, SERPINA1, SERPINB6, SERPING1, SERTAD1, SET, SF3B2, SF3B5, SFPQ, SFT2D1, SGCE, SH2D4A, SH3BGRL, SH3BGRL3, SH3BP5, SH3GLB1, SIKE1, SIN3A, SKIC8, SKIL, SLC10A3, SLC25A11, SLC25A25, SLC25A3, SLC25A5, SLC25A6, SLC27A3, SLC38A2, SLC3A2, SLC9D1, SLFN5, SLTM, SLU7, SMAD2, SMAP2, SMARCA1, SMARCC1, SMDT1, SMIM15, SMIM26, SMIM3, SMIM30, SMIM7, SNRNP40, SNRNP70, SNRPA1, SNRPD1, SNRPD2, SNRPE, SNRPG, SNU13, SNX3, SOCS3, SOD2, SOX17, SOX4, SPAG9, SPARC, SPARCL1, SPCS2, SPINK1, SPOCK2, SPRY1, SQSTM1, SRGN, SRP14, SRP54, SRP9, SRRM2, SRSF11, SRSF3, SRSF6, SRSF7, SSB, SSBP1, ST13, STAT3, STC1, STK17B, STMN1, STOM, STRAP, STX8, SUB1, SUMO1, SUMO2, SVIL, SZRD1, TAF12, TAF13, TAF7, TAF9, TAGLN2, TANK, TAX1BP1, TAX1BP3, TBCA, TBCB, TCEAL3, TCEAL9, TCF4, TCP1, TENT5C, TERF2IP, TFF3, TFPI, TGFBR2, THYN1, TIAL1, TIFA, TIMP1, TINAGL1, TKT, TLE1, TLN1, TM4SF1, TMBIM6, TMEM147, TMEM14C, TMEM205, TMEM230, TMEM243, TMEM245, TMEM248, TMEM258, TMEM273, TMEM41B, TMEM42, TMEM50A, TMEM59, TMEM70, TMEM9B, TMOD3, TMSB10, TMSB4X, TNFAIP8, TNFSF10, TNFSF12, TOMM7, TPI1, TPM3, TPP1, TPR, TPT1, TRA2A, TRAF3IP3, TRAPPC12, TRAPPC2L, TRAPPC3, TRIAP1, TRIB1, TRIR, TRMT10C, TSC22D2, TSFM, TSG101, TSPO, TSTD1, TTC17, TTC3, TTC9C, TUBA1B, TUBA1C, TUBB, TUBB4B, TUFM, TWF1, TXN2, TXNDC17, TXNIP, TXNL1, TYROBP, UBA52, UBALD2, UBB, UBC, UBE2B, UBE2D3, UBE2D4, UBE2E3, UBE2I, UBE2L3, UBE2S, UBE4A, UBXN1, UBXN4, UGDH, UQCR10, UQCRB, UQCRC1, UQCRFS1, UQCRH, UROS, USP16, USP34, USP7, UTP3, VAMP2, VAPA, VAV1, VIM, VKORC1, VMA22, VMP1, VPS35L, VRK3, VTI1B, WDR46, WDR55, WHAMM, YBX1, YIPF6, YME1L1, YRDC, YTHDC1, YTHDC2, YWHAE, YWHAH, YWHAQ, YWHAZ, ZBTB20, ZBTB38, ZC3H12A, ZC3HAV1, ZCRB1, ZFAND5, ZFP36, ZFP36L1, ZFP36L2, ZFPL1, ZMAT2, ZMAT3, ZNF207, ZNF267, ZNF32, ZNF394, ZNF684, ZNF706, ZNF800, ZNHIT1, ZNRF1, ZPR1, ZSCAN18, ZYX
